Source: Rummagene, which extracts columns of genes from supplementary tables. Genes are given as human symbols even where the study used another organism, and not in the table's order.

Genes (30): C12orf57, RPS26, C2, C6, RPS20, RPS18, RPS28, PSMD1, C4A, RPS23, C3, BBS9, RPS27, RPS13, RPS15, RPS17, RPS24, C7, RPS5, HTR1E, C5, RPS19, SUPT20H, RPS25, C9, RPS29, RPS16, RPS21, PLAC8, FAU
Column: main.nxml--Subject_ID
Caption: (BMI) using the standard equation described in Equation 1 in the Transparent Methods section (**Table 1**)  Subjects Demographics and Body Mass Index (BMI) ValuesS1S2S3S4S5S6S7S10S11S12S13S14S15S16S17S18S19S20S21S22S23C1C2C3C4C5C6C7C8C9C10C11C12C13C14C15C16C17C18S24S25S26S27S28S29S30S31S32S33S34S35S36S37

Paper: PMC6909220
